Paper: PMC4890586
Gene lists read by software from the paper's tables and supplementary files (Rummagene). Names were converted to human gene symbols, whatever the organism studied; row order is not kept.

Column: srep27310-s7.xls-1-3_Annotation_Summary-KO_Name
Caption: Supplementary Dataset 6
Genes (34): AOAH, CDH17, MMP13, PRKD1, ITGA6, UAP1, MYC, RPE65, ACOT11, FTH1, KRT1, SLC4A7, KRT2, C7, CELA1, MYLK, MYL2, HTRA3, RGR, TEF, IGF2BP3, CAPN8, NTN4, PRSS8, MUTYH, PITX2, ACOX1, CREM, GHR, FOS, ABAT, NFKB2, LPL, MEP1B

Column: srep27310-s8.xls-MC_specific_expressional_patter-KO_Name
Caption: Supplementary Dataset 7
Genes (34): EPHX1, APOA4, RAB5C, GNMT, RRBP1, LSP1, RAP1A, ABCA5, VIM, ADAMTS7, CDH11, PLA1A, DNASE2, LMNA, ADAM19, SLC35A2, ALDH9A1, PIPOX, TGM2, CTSZ, AQP9, TMSB10, PHEX, NASP, G6PC1, TWIST1, RAB2A, FBN1, BHMT, FKBP2, CMKLR1, ANPEP, VKORC1, MMP14

Column: srep27310-s9.xls-CM_specific_expressional_patter-KO_Name
Caption: Supplementary Dataset 8
Genes (32): RYR3, ATP1B1, CFL1, MYL11, PNCK, SNAP23, CAMK2B, FABP7, DES, HBEGF, MLF1, ALDH7A1, SGK1, THBS1, ARC, MUTYH, ACP5, BFSP1, TTN, IVNS1ABP, VAMP2, SCN4B, MYL4, GUCA1A, CRYAB, TNNI1, TNNI2, SIAH1, SGCA, CLCN1, KRT1, SLC16A7
